Gene lists read by software from the paper's tables and supplementary files (Rummagene). Names were converted to human gene symbols, whatever the organism studied; row order is not kept.

Genes (9): CCL2, CSF2, CSF3, CXCL10, IFNA1, IL10, IL17A, IL18, IL1A
Column: v1.xml-Table_2-Cytokines_Chemokines

Paper: PMC3148335
